Paper: PMC8054439
Source: Rummagene, which extracts columns of genes from supplementary tables. Genes are given as human symbols even where the study used another organism, and not in the table's order.

Column: NIHMS1691232-supplement-3.xlsx-Sheet1-Unnamed_3
Caption: across pre-enriched (pre-TAILS) samples, and 549 unique peptides across enriched (TAILS) samples (Figure S2; **Table S2**)
Genes (103): A1BG, A2M, ACTG1, ACTL6A, AFM, AGT, AHSG, ALB, AMBP, APCS, APOA1, APOA2, APOA4, APOB, APOC1, APOC3, APOD, APOE, APOL1, APOM, AZGP1, BCHE, C1QC, C1R, C1S, C1orf94, C3, C4B, C4BPA, C5, C6, C8A, C8G, C9, CD5L, CETP, CFAP20, CFB, CFH, CFHR4, CP, CPB2, CPN2, CRISP3, DCHS2, DFFB, F10, F12, F2, F5, FCGR3A, FCN3, FETUB, FGA, GC, GOLGA4, GTPBP2, HADHA, HP, HPX, HRG, ICAM1, IGFBP3, ITIH1, ITIH2, ITIH3, ITIH4, JCHAIN, KLKB1, KNG1, KRT9, LCAT, LGALS3BP, LRG1, LUM, MST1, ORM1, ORM2, PGLYRP2, PI16, PIH1D1, PLEC, PLG, PRAMEF7, PROC, PROS1, PTGDS, PZP, RBP4, SAA2-SAA4, SAA4, SDHA, SERPINA1, SERPINA3, SERPINA6, SERPINA7, SERPINC1, SERPINF2, SERPING1, SYK, TF, TTR, VTN

Column: NIHMS1691232-supplement-2.xlsx-Supplementary_Table_1-Unnamed_2
Caption: human serum, a total of 91 unique peptides from 34 unique proteins (Figure 2; **Table S1**)
Genes (100): A1BG, A2M, ACTG1, ACTL6A, AFM, AGT, AHSG, ALB, AMBP, APCS, APOA1, APOA2, APOA4, APOB, APOC1, APOC3, APOD, APOE, APOL1, ATRN, AZGP1, BCHE, C1QC, C1R, C1S, C1orf94, C3, C4B, C4BPA, C4B_2, C5, C6, C8G, C9, CD5L, CETP, CFB, CFH, CFHR4, CLU, CP, CPB2, CPN2, CRISP3, DCHS2, DFFB, F10, F12, F2, F5, FCGR3A, FCN3, FETUB, FGA, GC, GSN, GTPBP2, HP, HPX, HRG, ICAM1, IGFBP3, ITIH1, ITIH2, ITIH3, ITIH4, JCHAIN, KLKB1, KNG1, KRT9, LCAT, LGALS3BP, LRG1, LUM, MST1, ORM1, ORM2, PGLYRP2, PI16, PIH1D1, PLEC, PLG, PRAMEF7, PROC, PTGDS, PZP, RBP4, SAA2-SAA4, SDHA, SERPINA1, SERPINA3, SERPINA6, SERPINA7, SERPINC1, SERPINF2, SERPING1, SYK, TF, TTR, VTN

Column: NIHMS1691232-supplement-4.xlsx-Supplementary_Table_3-Unnamed_1
Caption: TAILS identified 280 putative V8 cleavage sites (**Table S3**)
Genes (69): A1BG, A2M, ACTG1, AFM, AGT, AHSG, ALB, AMBP, APCS, APOA1, APOB, APOC3, APOD, APOL1, AZGP1, C1R, C1S, C1orf94, C3, C4B, C4BPA, C4B_2, C5, C6, C8G, C9, CD5L, CETP, CFB, CFH, CP, CPN2, DCHS2, F10, F12, F2, FCN3, GC, HP, HPX, ITIH1, ITIH2, ITIH3, ITIH4, KLKB1, KNG1, LCAT, LGALS3BP, LRG1, LUM, ORM1, ORM2, PGLYRP2, PLG, PRAMEF7, PZP, RBP4, SDHA, SERPINA1, SERPINA3, SERPINA6, SERPINA7, SERPINC1, SERPINF2, SERPING1, SYK, TF, TTR, VTN
